Paper: PMC10268809
Gene lists read by software from the paper's tables and supplementary files (Rummagene). Names were converted to human gene symbols, whatever the organism studied; row order is not kept.

Column: mmc4.xlsx-SuppTable6-Unnamed_1
Caption: upregulated by PolyI:C or LPS (Figures 4A and 4B black boxes, Tables S5 and **S6**)  Table S6. Differentially expressed genes in response to LPS, related to Figure 4
Genes (166): ABCA6, ABL2, ACOD1, ARID5B, ARL5B, ASB7, ATF3, B4GALT5, BCL2A1, BIRC3, C11orf96, CCL20, CCL3, CCL3L3, CCL4, CCL4L2, CCL5, CCRL2, CD274, CD83, CLCF1, CSF2, CXCL1, CXCL2, CXCL3, CXCL8, CYB5D1, DCUN1D3, DENND5A, DNAAF1, DNAJB4, DUSP1, DUSP2, DUSP5, DUSP8, DYNLT5, E2F7, EBI3, EGR1, EGR3, EGR4, EHD1, EREG, ETS2, ETV3, EZH2, F3, FOS, FOSB, G0S2, GADD45A, GADD45B, GBP1, GBP2, GCH1, GEM, GPR132, GRAMD1A, H2AC12, HCAR2, HCAR3, HECW2, HEY1, HSPA1B, ICAM1, ICAM4, IDO1, IER3, IER5L, IFIH1, IFIT1, IFIT2, IFIT3, IFNB1, IL10, IL18, IL1A, IL1B, IL23A, IL6, INHBA, IRAK2, JAG1, KANK1, KCNJ2, KDM6B, KLF6, KMO, LAMB3, LCP2, LIF, LPAR6, MAFF, MAP3K8, MCL1, MFSD2A, MMP10, MT1H, NAMPT, NBN, NFIL3, NFKBIA, NFKBIZ, NIPAL4, NLRP3, NOCT, NR4A1, NR4A3, NRP2, OASL, OR5B21, OTUD1, PDE4B, PDGFB, PDK4, PELI1, PFKFB3, PIM3, PLAU, PLAUR, PLEK, PLEKHA4, PLEKHF2, PMAIP1, PNRC1, PPP1R15A, PPP1R15B, PRDM8, PTGER2, PTGER4, PTGS2, RASGEF1B, RIGI, RIN2, RIPK2, RNF144B, RNF149, RNF19B, SAV1, SCN1B, SDC4, SERPINB9, SLAMF7, SOCS3, SOD2, STX11, SYNPO2, TJP2, TLR1, TMEM88, TNF, TNFAIP2, TNFAIP3, TNFAIP6, TNFAIP8, TNFRSF12A, TNFRSF9, TNIP3, TRAF1, WTAP, ZBTB10, ZC3H12A, ZC3H12C, ZC3HAV1, ZFP36, ZNF697

Column: mmc4.xlsx-SuppTable6-Unnamed_11
Caption: upregulated by PolyI:C or LPS (Figures 4A and 4B black boxes, Tables S5 and **S6**)  Table S6. Differentially expressed genes in response to LPS, related to Figure 4
Genes (165): ABCB7, ACAT2, ACOD1, ADARB2, ADRB2, AEN, AKAP19, ALDH1A1, ARL5B, ASF1A, ATF3, BCL11A, BCL2A1, BCL2L1, BIRC3, C11orf96, CCL20, CCL3, CCL3L3, CCL4, CCL4L2, CCRL2, CD40, CD83, CENPH, CHST2, CKS2, CLCF1, CLEC12A, CSF3, CXCL1, CXCL2, CXCL3, CXCL8, CXCL9, CYB5D1, DENND5A, DHX58, DNAAF1, DNAJB4, DRAM1, DUSP1, DUSP2, DUSP8, DYRK3, EGR3, ELOVL7, ETS2, EXT1, F3, FAM43A, FAM78A, FLT1, FOSB, FSCN1, G0S2, GADD45A, GEM, GJB2, GPR132, HAUS3, HCAR2, HCAR3, HERC6, HHEX, ICAM1, ICAM4, IDO1, IFIH1, IFIT2, IFIT3, IFNB1, IL18, IL1A, IL1B, IL20, IL23A, INHBA, ISG15, JAG1, JCHAIN, KANK1, KCNJ2, KDM6B, KLHDC10, KLHL11, LAMB3, LAMP3, MAFF, MBNL3, MET, MFSD2A, MMP10, MMP7, MN1, MPZL1, NBEAL2, NBN, NEDD9, NFIL3, NFKBIA, NFKBIZ, NKX3-1, NLRP3, NOCT, NR4A1, NR4A2, NR4A3, OASL, OR2B11, PDE4B, PDGFB, PDK4, PELI1, PHACTR1, PLAU, PLAUR, PLEKHF2, PMAIP1, PPP1R15A, PRDM8, PTGER2, PTGER4, PTGS2, PTX3, RASGEF1B, RIGI, RIPK2, RND1, RNF138, RNF144B, SAV1, SCARF1, SCN1B, SDC4, SLC1A2, SLC24A4, SOCS2, SOCS3, SPP1, SYNPO2, THAP2, TJP2, TLCD3A, TMEM120B, TMEM26, TMEM88, TNF, TNFAIP2, TNFAIP3, TNFAIP6, TNFAIP8, TNFRSF9, TNFSF15, TNFSF9, TNIP3, TRAF1, TRIM72, UPB1, YRDC, ZC3H12C, ZC3HAV1, ZFP36, ZNF440, ZNF740

Column: mmc4.xlsx-SuppTable6-Unnamed_16
Caption: upregulated by PolyI:C or LPS (Figures 4A and 4B black boxes, Tables S5 and **S6**)  Table S6. Differentially expressed genes in response to LPS, related to Figure 4
Genes (258): ABL2, ACAT2, ACOD1, ACSL1, ACVR2A, ADORA3, AEN, ANKRD10, ANKRD28, ANXA3, ARID5B, ARL5B, ATF3, B4GALT5, BCL2A1, BIRC3, BTG3, C11orf68, C11orf96, CASS4, CCL1, CCL2, CCL20, CCL24, CCL3, CCL3L3, CCL4, CCL4L2, CCR2, CCRL2, CD28, CD83, CDKN2B, CEBPA, CHAMP1, CITED2, CLCF1, CLEC12A, CLIC3, CLIC4, CPVL, CRTAM, CSF1, CTCF, CXCL1, CXCL2, CXCL3, CXCL6, CXCL8, CYB5D1, CYRIA, CYTIP, DCUN1D3, DDIT4, DENND4A, DENND5A, DNAAF1, DNAJB4, DOCK1, DUSP1, DUSP2, DUSP5, DUSP8, EGR3, EHD1, EPM2AIP1, ERRFI1, ETS2, ETV3, EZH2, F3, FABP4, FAM78A, FFAR2, FOS, FOSB, FRAT1, FSCN1, G0S2, GADD45A, GADD45B, GBP1, GBP2, GBP4, GBP5, GCH1, GEM, GJB2, GNLY, GON7, GPR132, GPR183, GRAMD1A, HCAR2, HCAR3, HERC5, HERC6, HEY1, HHEX, HLX, HRH1, ICAM1, IDH3A, IER3, IER5L, IFI44, IFIH1, IFIT1, IFIT2, IFIT3, IFNB1, IL10RA, IL18, IL1A, IL1B, IL24, IL6, INHBA, IRAK2, ISG15, ISG20, ITGB8, JAG1, KANK1, KCNJ2, KCTD7, KDM6B, KLF6, KLF7, KLHL24, KMO, LAMP3, LCP2, LDLR, LIF, LPAR6, LY6K, LYL1, MAFF, MAML2, MAP1LC3A, MAP2K3, MAP3K1, MAP3K8, MARCKS, MFSD2A, MIDN, MIS18BP1, MKRN1, MMP10, MN1, MYO1B, NAMPT, NBN, NBPF9, NFIL3, NFKB1, NFKBIA, NFKBIZ, NLRP3, NOCT, NR4A1, NR4A2, NR4A3, NRBF2, NRP2, NUP50, OASL, OSM, OTUD1, P2RX7, P2RY11, PDE4B, PDGFB, PDK4, PDSS1, PELI1, PFKFB3, PGGT1B, PHACTR1, PHF23, PHLDA2, PHLDB1, PIM3, PLAU, PLAUR, PLD1, PLEK, PLEKHA4, PLEKHF2, PLEKHO2, PMAIP1, PNRC1, PPM1K, PPP1R15A, PPP1R15B, PRDM8, PTGER2, PTGER4, PTGS2, PTX3, RAB27B, RASGEF1B, REL, RGS16, RIGI, RILPL2, RIN2, RIPK2, RND1, RNF144B, RNF149, SAV1, SCN1B, SDC4, SERPINB2, SERPINB9, SERTAD2, SERTAD3, SGK1, SIAH2, SLAMF7, SLC1A2, SLC2A6, SLC7A5, SMAD7, SNX10, SOCS3, SOD2, SP3, STAT5A, STX11, SYNPO2, TAF5, THAP2, TJP2, TMEM88, TNF, TNFAIP2, TNFAIP3, TNFAIP6, TNFAIP8, TNFRSF10D, TNFRSF9, TNFSF15, TNIP3, TRAF1, TSC22D1, TSHZ2, TXNIP, WTAP, ZBTB10, ZC3H12A, ZC3H12C, ZC3HAV1, ZFP36, ZNF230, ZNF697

Column: mmc4.xlsx-SuppTable6-Unnamed_21
Caption: upregulated by PolyI:C or LPS (Figures 4A and 4B black boxes, Tables S5 and **S6**)  Table S6. Differentially expressed genes in response to LPS, related to Figure 4
Genes (175): ABL2, ACE, ACOD1, ANKRD1, ANO5, AREG, ARL5B, B4GALT5, BCL2, BCL2A1, BIRC3, BTG1, C11orf96, CASS4, CCL20, CCL22, CCL23, CCL3, CCL3L3, CCL4, CCL4L2, CCL5, CCR2, CCRL2, CD83, CDKN2B, CEBPA, CFLAR, CSF2, CXCL1, CXCL11, CXCL2, CXCL3, CXCL8, CYB5D1, DENND5A, DNAAF1, DNAJB4, DUSP1, DUSP2, DUSP5, E2F7, EGR1, EGR3, EHD1, EREG, ETS2, ETV3, F3, FOS, FOSB, FXYD6, G0S2, GADD45A, GAS2L1, GBP2, GCH1, GEM, GPC4, GPR132, GPR183, GPR84, GRAMD1A, H1-4, HCAR2, HCAR3, HEY1, ICAM1, IER3, IER5L, IFI27, IFIT2, IFIT3, IFNB1, IL18, IL1A, IL1B, IL23A, IL36G, IL6, IL7R, ING2, INHBA, IRAK2, JAG1, KANK1, KCNJ2, KDM6B, KLF6, KLHL11, KMO, LCP2, LIF, LPAR6, MAP3K4, MAP3K8, MARCHF7, MFSD2A, MIDN, MT1E, MT1H, MYC, NAMPT, NBN, NCR3LG1, NEDD9, NFIL3, NFKB1, NFKB2, NFKBIA, NFKBIZ, NLRP3, NOCT, NR4A1, NR4A3, OASL, OSM, OTUD1, PDE4B, PDGFB, PDK4, PELI1, PIM3, PLAU, PLAUR, PLEKHF2, PMAIP1, PNRC1, PPP1R15A, PPP1R15B, PSMA6, PTGER4, PTGS2, PTX3, RAB42, RAPGEF2, RARRES1, RASGEF1B, RASL11A, RCAN1, REL, RGS1, RIPK2, RNF144B, RNF19B, SAV1, SCN1B, SDC4, SERPINB9, SMAD7, SOCS3, SOD2, STX11, SYNPO2, TFPI2, TLR1, TNF, TNFAIP2, TNFAIP3, TNFAIP6, TNFAIP8, TNIP3, TRAF1, TRIP6, TXNIP, USP12, VCPIP1, WTAP, ZBTB10, ZC3H12A, ZC3H12C, ZFP36, ZFX, ZNF615, ZNF697

Column: mmc4.xlsx-SuppTable6-Unnamed_26
Caption: upregulated by PolyI:C or LPS (Figures 4A and 4B black boxes, Tables S5 and **S6**)  Table S6. Differentially expressed genes in response to LPS, related to Figure 4
Genes (112): ABCC3, ACOD1, APOBEC3A, ARL5B, ATF3, BCL2A1, BIRC3, CCL20, CCL22, CCL3, CCL3L3, CCL4, CCL4L2, CCL7, CD83, CXCL1, CXCL2, CXCL3, CXCL8, DCSTAMP, DENND5A, DNAAF1, DNAJB4, DOK2, DUSP1, DUSP2, EGR3, EHD1, EREG, ETS2, F3, FOS, G0S2, GBP2, GPR132, GPR183, GREM1, ICAM1, IER3, IFIH1, IFIT2, IFIT3, IL1A, IL1B, IL1R2, IL23A, IL6, IL7R, INHBA, IRAK2, IRF1, IRF2BP2, ISG15, JAG1, KANK1, KDM6B, KLF6, LCP2, MAP3K8, MCEMP1, MCL1, MYC, MYO1F, NFKB1, NFKBIA, NFKBIZ, NLRP3, NR4A3, OASL, OSM, PDE4B, PDGFB, PIM3, PLAUR, PLEK, PLEKHF2, PLEKHO1, PMAIP1, PNRC1, PPBP, PPP1R15A, PSMA6, PTGER4, PTGS2, RASGEF1B, RCAN1, REL, RIPK2, RNF144B, RNF19B, RNF24, SERPINB9, SOCS3, STX11, SUPT20H, TLK2, TNF, TNFAIP2, TNFAIP3, TNFAIP6, TNFAIP8, TNFSF14, TNIP3, TRAF1, TRAPPC11, WTAP, ZBTB10, ZC3H12A, ZC3H12C, ZC3HAV1, ZFP36, ZMAT2

Column: mmc4.xlsx-SuppTable6-Unnamed_31
Caption: upregulated by PolyI:C or LPS (Figures 4A and 4B black boxes, Tables S5 and **S6**)  Table S6. Differentially expressed genes in response to LPS, related to Figure 4
Genes (234): ABL2, ACOD1, ACSL1, ACVR2A, ADORA3, ALKBH4, ANKLE2, ARHGEF6, ARID5B, ARL5B, ATF3, ATP2B1, B3GNT8, B4GALT1, B4GALT5, BCL11A, BCL2A1, BIRC3, BTG1, BTG2, C11orf96, C1QB, CCL20, CCL23, CCL3, CCL3L3, CCL4, CCL4L2, CCL5, CCRL2, CD83, CDC42EP3, CDKN2B, CEBPA, CEBPE, CFB, CFLAR, CLCF1, CLIC4, CSF2, CXCL1, CXCL10, CXCL2, CXCL3, CXCL6, CXCL8, CYB5D1, CYTIP, DCTPP1, DENND5A, DNAAF1, DNAJB4, DRAM1, DUSP1, DUSP2, DUSP5, DUSP8, DYRK3, E2F7, EGR3, EHD1, ENGASE, EREG, ERRFI1, ETS2, ETV3, EXT1, F3, FAM43A, FJX1, FOS, FOSB, FOSL2, FSCN1, FXYD6, FZD7, G0S2, GADD45A, GBP1, GBP2, GCH1, GEM, GEMIN7, GJB2, GPR132, GPR183, GRAMD1A, HCAR2, HCAR3, HES4, HEY1, HHEX, HOMER1, HS3ST3B1, ICAM1, IER3, IER5L, IFIH1, IFIT1, IFIT2, IFIT3, IFNB1, IL18, IL18R1, IL1A, IL1B, IL23A, IL24, IL6, INHBA, INKA2, IRAK2, IRF8, ISG15, JAG1, KANK1, KCNJ2, KDM6B, KIAA1143, KLF5, KLF6, KMO, LCP2, LPAR6, MAFF, MAP2K3, MAP3K8, MARCKS, MFSD2A, MIDN, MMP10, MMP7, MRFAP1L1, MTERF3, MYC, NAMPT, NBN, NFE2L2, NFIL3, NFKB1, NFKB2, NFKBIA, NFKBIZ, NINJ1, NLRP3, NOCT, NR1D1, NR4A1, NR4A2, NR4A3, NRP2, OASL, OSM, OSR2, OTUD1, PDE4B, PDGFA, PDGFB, PDK4, PEAK3, PELI1, PFKFB3, PIM3, PLAU, PLAUR, PLEK, PLEKHA4, PLEKHF2, PMAIP1, PNRC1, PPP1R15A, PPP1R15B, PPP1R26, PTGER2, PTGER4, PTGS2, PTX3, RASGEF1B, RASL11A, RCAN1, REL, RGS1, RGS16, RILPL2, RIN2, RIPK2, RND1, RNF144B, RNF19B, SAV1, SCN1B, SDC4, SELENOP, SERPINB2, SERPINB9, SERTAD3, SIAH2, SLAMF7, SLC1A2, SLC2A6, SOCS1, SOCS3, SOD2, SRGAP3, STAT5A, STX11, SUOX, TDO2, TIGD1, TMEM88, TNF, TNFAIP2, TNFAIP3, TNFAIP6, TNFAIP8, TNFRSF9, TNFSF9, TNIP3, TRAF1, TXNIP, UPB1, URGCP, USP12, WTAP, ZBTB10, ZC3H12A, ZC3H12C, ZC3HAV1, ZFAND4, ZFP36, ZFX, ZNF267, ZNF500, ZNF697

Column: mmc4.xlsx-SuppTable6-Unnamed_36
Caption: upregulated by PolyI:C or LPS (Figures 4A and 4B black boxes, Tables S5 and **S6**)  Table S6. Differentially expressed genes in response to LPS, related to Figure 4
Genes (328): ABL2, ACAT2, ACOD1, ACSL1, ACVR2A, ADRB2, AEN, AGO1, AIM2, ANKLE2, ANKRD1, AREG, ARHGEF9, ARID5B, ARL5B, ATF3, ATP2B1, AZIN1, B3GNT5, B4GALT1, B4GALT5, BCL11A, BCL2A1, BCOR, BIRC3, BRAP, BTG1, BTG2, BTG3, CASS4, CCL15, CCL20, CCL22, CCL23, CCL3, CCL3L3, CCL4, CCL4L2, CCL5, CCR2, CCR7, CCRL2, CD5, CD83, CDC42EP3, CDKN2B, CEBPA, CEMIP, CEP295NL, CFLAR, CHAMP1, CHML, CLCF1, CLIC4, CLPX, CRTC3, CSF1, CSF2, CTDSP2, CX3CR1, CXCL1, CXCL10, CXCL2, CXCL3, CXCL8, CYB5D1, CYTIP, DBR1, DCUN1D3, DDIT4, DDX20, DENND5A, DNAAF1, DNAJB4, DUSP1, DUSP2, DUSP5, E2F7, EBLN2, EDN1, EGR1, EGR3, EHD1, EIF1B, EREG, ERRFI1, ETS2, ETV3, F3, FABP3, FADD, FAM78A, FFAR2, FOS, FOSB, FRAT2, FSCN1, G0S2, GADD45A, GADD45B, GBP1, GBP2, GBP4, GBP5, GCH1, GEM, GIMAP7, GJB2, GPR132, GPR183, GPR84, GRAMD1A, GREM1, GTF3C4, HCAR2, HCAR3, HEY1, HHEX, HS3ST3B1, ICAM1, IER3, IER5L, IFIH1, IFIT2, IFIT3, IFNB1, IL10RA, IL17RA, IL18, IL1A, IL1B, IL1RN, IL24, IL27RA, IL6, IL7R, INHBA, IRAK2, IRF1, IRF2BP2, IRF8, ISG15, ISG20, ITGA11, ITGB8, ITPRIP, JAG1, JAML, KANK1, KCNE1, KCNE3, KCNJ2, KDM6B, KLF10, KLF6, KMO, LAMP3, LCP2, LENG1, LILRA1, LPAR6, LTB, MAFF, MALSU1, MAP2K3, MAP3K8, MBD4, MCEMP1, MCL1, MEX3B, MFSD2A, MIDN, MN1, MSC, MT1E, MTNAP1, MXD1, MYC, MYO5C, NAB1, NAMPT, NBN, NCBP3, NEURL3, NFE2L2, NFIL3, NFKB1, NFKB2, NFKBIA, NFKBIZ, NLRC4, NLRP3, NOCT, NR4A1, NR4A2, NR4A3, NRBF2, NRP2, NRROS, NUP50, OASL, OGFR, OSM, OTUD1, PDE4B, PDGFB, PDK4, PELI1, PFKFB3, PHACTR1, PHF23, PIGBOS1, PIM3, PLAU, PLAUR, PLEK, PLEKHA4, PLEKHF2, PLEKHO2, PLK3, PMAIP1, PNRC1, PPM1K, PPP1R14A, PPP1R15A, PPP1R15B, PPP1R3D, PRDM1, PRDM8, PSMA6, PTGER2, PTGER4, PTGS2, PTX3, RAB12, RAB42, RALGDS, RAP2B, RAPGEF2, RASGEF1B, RCAN1, REL, RGS1, RHNO1, RHOF, RILPL2, RIN2, RIPK2, RND1, RNF144B, RNF168, RNF19B, S1PR3, SAMSN1, SAV1, SCN1B, SDC4, SEPHS2, SERPINB2, SERPINB9, SETD1B, SIAH2, SLAMF7, SLC2A6, SLC7A5, SMAD7, SMS, SNX10, SOCS1, SOCS3, SOD2, SP3, SPIB, SPP1, SPSB1, STOX2, STX11, SYNE2, SYNPO2, TANK, TFPI2, THAP12, THEMIS2, TIFA, TJP2, TLR1, TMEM121B, TNF, TNFAIP2, TNFAIP3, TNFAIP6, TNFAIP8, TNFRSF12A, TNFRSF1A, TNFRSF9, TNFSF8, TNIP1, TNIP3, TP53BP2, TRAF1, TRIM23, TRIM27, TSC22D1, TXNIP, UPB1, USP12, USP53, WTAP, YPEL2, ZBED5, ZBTB10, ZBTB20, ZBTB24, ZC3H12A, ZC3H12C, ZC3HAV1, ZCCHC2, ZFP14, ZFP36, ZFX, ZNF141, ZNF225, ZNF267, ZNF322, ZNF324, ZNF331, ZNF684, ZNF697

Column: mmc3.xlsx-SuppTable5-Unnamed_1
Caption: genes were commonly upregulated by PolyI:C or LPS (Figures 4A and 4B black boxes, **Tables S5**)  Table S5. Differentially expressed genes in response to PolyI:C, related to Figure 4
Genes (99): ACOD1, AK4, ARL5B, B4GALT5, BCL2A1, BIRC3, C5AR2, CCL20, CCL3, CCL3L3, CCL4, CCL4L2, CD83, CEBPA, CLEC12A, CXCL1, CXCL2, CXCL3, CXCL8, CYB5D1, DENND5A, DNAAF1, DUSP1, DUSP2, EGR3, EHD1, ETS2, ETV3, F3, FFAR2, FSCN1, G0S2, GBP2, GCH1, GPR84, GRAMD1A, HEY1, HS3ST3B1, ICAM1, IER3, IER5L, IFIT2, IFIT3, IL1A, IL1B, IL6, INHBA, IRAK2, KANK1, KCNJ2, KDM6B, MAFF, MFSD2A, MN1, NBN, NFKB2, NFKBIA, NFKBIZ, NFXL1, NLRP3, NR4A1, PDE1B, PDE4B, PDGFB, PELI1, PIM3, PLEK, PMAIP1, PNRC1, PRELID3A, PTGER2, PTGER4, PTGS2, RASGEF1B, REL, RIN2, RIPK2, RNF144B, SAMSN1, SCN1B, SERPINB9, SLC11A2, SLC2A6, SNX10, SOCS3, SOD2, STX11, TNF, TNFAIP2, TNFAIP3, TNFAIP6, TNFAIP8, TRAF1, UPB1, WTAP, ZBTB10, ZC3H12A, ZC3H12C, ZCCHC24

Column: mmc3.xlsx-SuppTable5-Unnamed_6
Caption: genes were commonly upregulated by PolyI:C or LPS (Figures 4A and 4B black boxes, **Tables S5**)  Table S5. Differentially expressed genes in response to PolyI:C, related to Figure 4
Genes (69): ACSL1, ATP2B1, BIRC3, BTG2, CCL2, CCL20, CCL3, CCL4, CCL4L2, CD83, CFLAR, CXCL1, CXCL2, CXCL3, CXCL6, CXCL8, DENND4A, DNAJB6, EGR3, EHD1, EREG, F3, FFAR2, G0S2, GBP2, GCH1, GPRIN3, ICAM1, IL1A, IL1B, IL1RN, IL6, IL7R, IRAK2, ITGB8, KCNJ2, LCP2, MARCKS, MTF1, NCOR1, NFE2L2, NFKB1, NFKBIA, NFKBIZ, NLRP3, PDE4B, PDE4DIP, PLAUR, PNRC1, PSMA6, RASGEF1B, REL, RIN2, RNF144B, SAMSN1, SERPINB9, SLC2A6, SNX10, SOD2, SPP1, THBD, TNFAIP2, TNFAIP3, TNFAIP6, TNFAIP8, TNIP1, TRAF1, TRIM44, WTAP

Column: mmc3.xlsx-SuppTable5-Unnamed_11
Caption: genes were commonly upregulated by PolyI:C or LPS (Figures 4A and 4B black boxes, **Tables S5**)  Table S5. Differentially expressed genes in response to PolyI:C, related to Figure 4
Genes (167): ABCA6, ACOD1, ACSL1, ADORA2A, ADORA3, AEN, AK4, AMZ1, ANKRD22, ANKRD33B, APBA3, ARL5B, AUTS2, AVIL, BCL2A1, BHLHE40, BIRC3, C11orf96, C22orf42, CALHM2, CAMK1G, CAMKK1, CASP5, CBR3, CCL15, CCL18, CCL20, CCL3, CCL3L3, CCL4, CCL4L2, CD40, CD83, CEBPA, CITED4, CLEC12A, CLEC4E, CSF1, CSF2, CSF3, CXCL1, CXCL2, CXCL3, CXCL8, CYB5D1, DLL1, DRAM1, DUSP8, EBI3, EGR3, EHD1, ELOVL7, ETS2, F3, FLT1, FSCN1, G0S2, GCH1, GCNA, GEM, GJB2, GPATCH1, GPR132, GPR31, GPX3, GRAMD1A, GRAMD2B, HCAR2, HCAR3, HHEX, ICAM1, ICAM4, IL15RA, IL1A, IL1B, IL20, IL24, IL36R, IL6, INHBA, IRAK2, KANK1, KCNJ2, KCNK5, LAMB3, LAMP3, MAFF, MBNL3, MEFV, MET, MFSD2A, MID2, MKNK2, MMP10, MN1, MPZL1, MT1G, MT1H, MT1M, MTF1, NBN, NBPF11, NEU4, NFE2L3, NFKBIA, NFKBIZ, NKX3-1, NLRP3, NR4A1, NR4A2, NR4A3, NRROS, PALM2AKAP2, PDE4B, PDK4, PDZK1IP1, PFKFB4, PLAU, PLD1, PLEKHF2, PNPLA1, PNRC1, PRELID3A, PRPF40B, PTGER2, PTGER4, PTGS2, PTX3, REL, RGS16, RIPK2, RND1, RNF144B, RRAD, SAV1, SCN1B, SERPINB2, SERPINB9, SLC24A4, SLC2A6, SLC40A1, SLC46A2, SLCO4A1, SOCS3, TJP2, TMEM120B, TMEM26, TNF, TNFAIP2, TNFAIP3, TNFAIP6, TNFAIP8, TNFRSF9, TNFSF10, TNIP3, TRAF1, TREML4, TRIM62, TSLP, UPB1, YPEL4, ZBTB37, ZBTB46, ZC3H12A, ZC3H12C, ZNF503, ZNF555

Column: mmc3.xlsx-SuppTable5-Unnamed_16
Caption: genes were commonly upregulated by PolyI:C or LPS (Figures 4A and 4B black boxes, **Tables S5**)  Table S5. Differentially expressed genes in response to PolyI:C, related to Figure 4
Genes (327): ABL2, ACAT2, ACOD1, ACSL1, ACVR2A, ADA, ADM, ADORA2A, ADORA3, AGPAT4, AK4, AKR1B1, AMPD3, ANKRD10, ARL5B, ATF3, ATP2B1, B4GALT5, BCL2A1, BID, BIRC3, BMAL2, BTG3, C11orf96, C22orf42, C3orf80, C5AR2, CAMKK1, CAMKK2, CCL15, CCL2, CCL20, CCL23, CCL3, CCL3L3, CCL4, CCL4L2, CCR2, CCRL2, CD274, CD40, CD83, CDKN1C, CDKN2B, CEBPA, CLEC12A, CLEC4D, CLEC4E, CLIC4, CRIM1, CSF1, CSF3, CXCL1, CXCL10, CXCL2, CXCL3, CXCL6, CXCL8, CXXC5, CYB561A3, CYB5D1, CYRIA, CYTH4, DCAF12, DCUN1D3, DDIT4, DENND4A, DENND5A, DNAAF1, DNAJB4, DRAM1, DUSP1, DUSP16, DUSP2, DUSP5, EGR3, EHD1, ELOVL7, ENC1, ENKUR, EPM2AIP1, EPOP, EREG, ETS2, ETV3, F3, FABP4, FAM186B, FAM78A, FFAR2, FLT1, FOS, FRAT1, FSCN1, G0S2, GADD45B, GBP1, GBP2, GBP3, GBP4, GBP5, GCH1, GEM, GJB2, GNLY, GPNMB, GPR132, GPR84, GPRIN3, GRAMD1A, HCAR2, HCAR3, HEY1, HHEX, HIVEP1, HIVEP2, HIVEP3, HRH2, HS3ST1, HS3ST3B1, ICAM1, IDO1, IER3, IER5, IER5L, IFIT2, IFITM2, IFNGR1, IGSF6, IL18, IL1A, IL1B, IL23A, IL6, INF2, INHBA, IRAK2, IRAK3, IRF1, IRF8, ITGB8, ITM2A, JAG1, KANK1, KBTBD8, KCNJ2, KDM6B, KLF7, KLHL24, KMO, LAMB3, LAMP3, LCP2, LIF, LPAR6, LPCAT1, LRRC25, LYL1, MAFF, MAP1LC3A, MAP2K3, MAP3K4, MAP3K8, MARCHF1, MARCKS, MFSD2A, MGLL, MIS18BP1, MISFA, MN1, MREG, MRPL14, MSANTD3, MSC, MTF1, NAMPT, NBN, NBPF9, NEDD9, NFATC1, NFE2L2, NFKB1, NFKB2, NFKBIA, NFKBIZ, NFXL1, NID1, NLRC4, NLRP3, NR4A1, NR4A3, NRP2, OASL, OAT, ORAI1, OSGIN2, OSM, P2RX7, P2RY11, PALLD, PALM2AKAP2, PDE4B, PDGFA, PDGFB, PDK4, PDSS1, PEAK3, PELI1, PFDN1, PFKFB3, PFKFB4, PHACTR1, PHLDA2, PHLDB1, PIM1, PIM3, PLAGL2, PLAU, PLAUR, PLD1, PLEK, PLEKHF2, PMAIP1, PNPLA1, PNRC1, PPP1R15A, PPP1R15B, PRMT2IP, PSMA6, PSTPIP2, PTGER2, PTGER4, PTGIR, PTGS2, PTX3, RAB11FIP1, RAB11FIP4, RALGDS, RAP2C, RAPGEF2, RASGEF1B, RASGRP1, RASGRP2, RBAK, RCBTB2, REL, RGS16, RGS19, RHOF, RIGI, RIN2, RIPK2, RND1, RNF125, RNF144B, RNF217, SAMSN1, SAMTOR, SAV1, SCARF1, SCN1B, SDC4, SERPINB2, SERPINB9, SGPP2, SIAH2, SIRPB2, SLA, SLAMF7, SLC11A2, SLC1A2, SLC25A19, SLC2A6, SMIM15, SNN, SNX10, SOCS3, SOD2, SPAG1, STAT5A, STX11, STX6, SYNJ2, TANK, TAP1, TCF7L2, TCHH, TFPI2, TFRC, TIFA, TJP2, TMEM88, TNF, TNFAIP2, TNFAIP3, TNFAIP6, TNFAIP8, TNFRSF12A, TNFRSF18, TNFRSF1A, TNFRSF4, TNFSF15, TNFSF8, TNIP3, TP53INP2, TRAF1, TRIP10, TSC22D1, TSHZ2, TSLP, UAP1, UGP2, UPB1, USP12, UXS1, WTAP, ZBTB10, ZBTB47, ZBTB7B, ZC3H12A, ZC3H12C, ZFP36, ZNF331, ZNF366, ZNF395, ZNF503, ZNF697

Column: mmc3.xlsx-SuppTable5-Unnamed_21
Caption: genes were commonly upregulated by PolyI:C or LPS (Figures 4A and 4B black boxes, **Tables S5**)  Table S5. Differentially expressed genes in response to PolyI:C, related to Figure 4
Genes (53): ANKRD1, ARL5B, BIRC3, CCL20, CCL23, CCL3, CCL3L3, CCL4, CCL4L2, CXCL1, CXCL11, CXCL2, CXCL3, CXCL8, DNAAF1, DUSP1, DUSP2, EGR3, EHD1, GRAMD1A, HEY1, HS3ST3B1, ICAM1, IER3, IL1A, IL1B, IRAK2, KANK1, MYC, NFKBIA, NFKBIZ, NLRP3, PDE4B, PMAIP1, PNRC1, PTGER4, PTGS2, RAB42, RNF144B, SDS, SOCS3, TMEM121B, TNF, TNFAIP2, TNFAIP3, TNFAIP6, TNFAIP8, TNIP3, TRAF1, WTAP, ZC3H12A, ZC3H12C, ZNF503

Column: mmc3.xlsx-SuppTable5-Unnamed_26
Caption: genes were commonly upregulated by PolyI:C or LPS (Figures 4A and 4B black boxes, **Tables S5**)  Table S5. Differentially expressed genes in response to PolyI:C, related to Figure 4
Genes (66): APOBEC3A, ARRDC4, BAG4, BCL11A, BIRC3, BTG2, CCL20, CCL22, CCL3, CCL3L3, CCL4, CCL4L2, CXCL1, CXCL2, CXCL3, CXCL8, DOK2, EGR3, EHD1, EREG, ETS2, F3, G0S2, GREM1, HEY1, HS3ST3B1, ICAM1, IER3, IL1A, IL1B, IL7R, IRAK2, IRF1, IRF2BP2, KANK1, KDM6B, MARCHF1, NFKB1, NFKBIA, NFKBIZ, PALM2AKAP2, PDE4B, PDGFB, PLEK, PNRC1, PTGS2, RCAN1, RDH10, REL, RNF144B, RSAD2, SLAMF7, SOCS3, SOD2, SPP1, STEAP4, TNF, TNFAIP2, TNFAIP3, TNFAIP6, TNFAIP8, TNIP3, TRAF1, WTAP, ZC3H12A, ZC3H12C

Column: mmc3.xlsx-SuppTable5-Unnamed_31
Caption: genes were commonly upregulated by PolyI:C or LPS (Figures 4A and 4B black boxes, **Tables S5**)  Table S5. Differentially expressed genes in response to PolyI:C, related to Figure 4
Genes (152): ACOD1, ACSL1, ACVR2A, ADM, ADORA2A, ADORA3, AK4, ANKRD1, APOC1, ARHGEF6, ARL5B, ATP2B1, B3GNT8, B4GALT5, BCL2A1, BIRC3, BTG2, CCL20, CCL23, CCL3, CCL3L3, CCL4, CCL4L2, CCL8, CCRL2, CD274, CD80, CD83, CKAP2L, CKB, CLIC4, CSF1, CSF2, CXCL1, CXCL10, CXCL11, CXCL2, CXCL3, CXCL8, CXCL9, DDIT4, DRAM1, DUSP5, EGR3, EHD1, ELOVL7, EREG, ETV3, F3, G0S2, GCH1, GEM, GEMIN7, GRAMD1A, GZMA, HCAR2, HEY1, HS3ST1, HS3ST3B1, ICAM1, IER3, IFIT2, IL18, IL1A, IL1B, IL1R2, IL23A, IL6, IL7R, INHBA, INKA2, IRAK2, JAG1, KANK1, KCNJ2, KDM6B, KLF5, KMO, LCP2, LPAR6, MAP3K8, MARCKS, MFSD2A, MSANTD3, MTF1, MYC, NAMPT, NBN, NFKB1, NFKB2, NFKBIA, NFKBIZ, NLRP3, NOCT, NR4A3, PALM2AKAP2, PDE4B, PDGFB, PDK4, PEAK3, PELI1, PIM3, PLEK, PMAIP1, PNRC1, PSMA6, PSTPIP2, PTGER2, PTGER4, PTGS2, PTX3, RAP2B, REL, RIN2, RIPK2, RNF144B, SAV1, SDC4, SELENOP, SERPINB2, SERPINB9, SGPP2, SH3PXD2B, SLAMF7, SLC2A6, SLC46A2, SNX10, SOCS3, SOD2, ST3GAL4, STAT5A, STX11, TFPI2, TLR2, TMEM88, TNF, TNFAIP2, TNFAIP3, TNFAIP6, TNFAIP8, TNFRSF4, TNFSF15, TNIP1, TNIP3, TRAF1, TRIP10, UPB1, USP12, WTAP, ZBTB10, ZC3H12A, ZC3H12C

Column: mmc3.xlsx-SuppTable5-Unnamed_36
Caption: genes were commonly upregulated by PolyI:C or LPS (Figures 4A and 4B black boxes, **Tables S5**)  Table S5. Differentially expressed genes in response to PolyI:C, related to Figure 4
Genes (274): ABHD8, ACOD1, ACSL1, ACSL5, ACVR2A, ADORA3, AK4, AMPD3, ANKRD22, AOAH, APOL3, ARHGAP25, ARID5B, ARL4C, ARL5B, ASB7, ATP2B1, AVPI1, B4GALT5, BCL11A, BCL2A1, BHLHE41, BIRC3, BTG1, BTG2, BTG3, CCL20, CCL23, CCL3, CCL3L3, CCL4, CCL4L2, CCR2, CCRL2, CD180, CD274, CD55, CD83, CDKN2B, CEBPA, CFLAR, CHD8, CHI3L1, CHML, CHST2, CLEC4E, CLIC4, CREBRF, CSF1, CXCL1, CXCL10, CXCL2, CXCL3, CXCL6, CXCL8, CXCR4, CYB5D1, CYTH4, DCUN1D3, DDI2, DDIT4, DENND3, DENND5A, DHFR2, DLL1, DNAAF1, DRAM1, DUSP1, DUSP2, DUSP5, E2F7, EGR1, EGR3, EHD1, EIF1B, ELOVL7, ENC1, EPM2AIP1, EPOP, EREG, ETS2, ETV3, EVI2B, F3, FABP4, FAM78A, FFAR2, FRAT2, G0S2, GADD45B, GBP1, GBP2, GBP4, GBP5, GCH1, GEM, GJB2, GNLY, GPR132, GPR84, GRAMD1A, GRAMD2B, HCAR3, HEY1, HIVEP1, HIVEP2, HMOX1, HRH2, HS3ST1, HS3ST3B1, HSD11B1, ICAM1, IER3, IER5L, IFIT2, IFIT3, IFNGR2, IL18, IL1A, IL1B, IL24, IL6, IL7R, INHBA, IRAK2, IRF1, IRF2BP2, IRF8, ITGB8, JAG1, KANK1, KCNJ2, KDM6B, KMO, LBR, LCP2, LIF, LONRF1, LPAR6, MAFF, MAP2K3, MAP3K8, MARCHF1, MARCKS, MBP, MFSD2A, MIS18BP1, MN1, MOB3A, MSANTD3, MSC, MTF1, MTIF3, MYC, MYO1G, NAB1, NBN, NFATC1, NFE2L2, NFKB1, NFKB2, NFKBIA, NFKBIZ, NLRC4, NLRP3, NOTCH2NLC, NR4A3, OSGIN2, OSM, OTUD1, PALM2AKAP2, PDE4B, PDGFB, PDK4, PEAK3, PELI1, PELO, PHACTR1, PHLDB1, PIM3, PITHD1, PLAU, PLAUR, PLEK, PLEKHF2, PLK3, PMAIP1, PNRC1, PPBP, PPCS, PPP1R15B, PRMT2IP, PSMA6, PSTPIP2, PTGER2, PTGER4, PTGS2, PTX3, PVR, RAB11FIP1, RAB42, RALGDS, RAP2B, RAPGEF2, RASGEF1B, RASSF4, RASSF5, RCAN1, REL, RELB, RGS18, RHOU, RILPL2, RIN2, RIPK2, RNF144B, RNF168, RNF19B, RSBN1L, S100B, SAMSN1, SAMTOR, SAV1, SCN1B, SDC4, SERPINB9, SETD1B, SGPP2, SHB, SIAH2, SLA, SLAMF7, SLBP, SLC11A2, SLC1A3, SLC2A6, SLC5A3, SLC7A5, SNX10, SOCS3, SOD2, SPIN4, SPP1, STAT5A, STX11, STX6, TAB1, TBC1D2B, TFPI2, TIFA, TNF, TNFAIP2, TNFAIP3, TNFAIP6, TNFAIP8, TNFRSF4, TNFSF13B, TNIP1, TNIP2, TNIP3, TRAF1, TSC22D1, TSC22D3, UPB1, USP12, USP30, WIPF1, WTAP, ZBTB10, ZC3H12A, ZC3H12C, ZFP36L2, ZNF331, ZNF697
